Paper: PMC10703696
Source: Rummagene, which extracts columns of genes from supplementary tables. Genes are given as human symbols even where the study used another organism, and not in the table's order.

Column: 41588_2023_1551_MOESM4_ESM.xlsx-11_Samples_w_multiple_ecDNA-Gene_s_affected
Caption: diagnosed at the Rady Children’s Hospital, San Diego. In total, our retrospective cohort comprised 48**1**  All supplementary tables
Genes (16): BIRC3 CCND2 CLTC DNTTIP2 FUS GLI2 KIF5B KMT2E LIG4 MBP MYCN SHH SHLD1 SMAD2 TERT ZFP37

Column: 41588_2023_1551_MOESM4_ESM.xlsx-12_FISH_count_summary-Marker
Caption: diagnosed at the Rady Children’s Hospital, San Diego. In total, our retrospective cohort comprised 48**1**  All supplementary tables
Genes (6): DNTTIP2 ETV1 KMT2E MDM4 MYC MYCN

Column: 41588_2023_1551_MOESM4_ESM.xlsx-20_FISH_probes-Target
Caption: diagnosed at the Rady Children’s Hospital, San Diego. In total, our retrospective cohort comprised 48**1**  All supplementary tables
Genes (7): DNTTIP2 ETV1 KMT2E MDM4 MYC MYCN OTX2
